Paper: PMC6759317
Gene lists read by software from the paper's tables and supplementary files (Rummagene). Names were converted to human gene symbols, whatever the organism studied; row order is not kept.

Column: elife-45241-supp2.xlsx-Feuil1-Unnamed_1
Caption: 143 were DEGs for both Vgll4l and Yap/Taz. Analysis of the transcriptome data revealed (**Supplementary file 2**)  Regulation of the expression by Vgll4l and Yap/Taz of zebrafish homologs of Yap direct target genes in mammals.Table summarizing the variation of expression (fold change) of genes differentially expressed (normalized counts > 1, llog2foldchangel ≥ 1, adjusted P value ≤ 0,05) between control and Vgll4l or Yap/Taz morphants for 143 zebrafish homologs of Yap direct target genes in mammals. Reference source for the set of Yap direct target genes: (1) (Zanconato et al., 2015), (2) (Wang et al., 2018), (3) (Lin et al., 2015)
Genes (104): ACAT2 AIMP2 ASB1 ATAD2 B3GALNT2 BASP1 BCAT1 BOD1 C1QBP CCDC137 CCDC80 CCNA2 CDC42EP3 CDH4 CEP152 CEP290 CEP57L1 CRIM1 CSE1L CTNNAL1 CYP20A1 DDX21 DDX46 DIAPH3 DOCK5 DPH7 E2F3 ETS2 GNL2 GNL3 GPATCH4 GPN3 HAUS4 HSPA9 HYI IGFBP3 IRAK1 ITGB2 JADE1 KATNB1 KIF14 KIF2C LSG1 MAGOH MCM7 MED27 MED30 METTL8 MRM2 MRPL18 MRPL21 MRPL9 MTG1 NASP NAT10 NCBP2 NEDD4L NEMP1 NEURL1B NMT2 NOC3L NUP93 OXNAD1 PABPC4 PANK2 PDCD5 PIK3CB PKN3 POC1A POLE3 POLH PPME1 PSTPIP2 RABGEF1 RAD18 RALGPS2 RPP40 RPUSD2 RRS1 RTN4IP1 SAMD4A SFXN4 SGO1 SHMT2 SLC1A5 SMC3 SNAI2 SOAT1 TBCE TDP1 THG1L TIMM10 TMEM106C TRMT5 TUBB1 TUBG1 UBE2E2 UBR4 WWC1 XPO5 YOD1 ZCCHC8 ZPR1 ZWILCH
